Paper: PMC8253586
Gene lists read by software from the paper's tables and supplementary files (Rummagene). Names were converted to human gene symbols, whatever the organism studied; row order is not kept.

Column: ijo-59-02-05236.nxml--Antibody
Caption: skim milk for 2 h at room temperature. After incubation with the primary antibodies (**Table III**)  Antibodies used for western blot analysisβ-actinLC3Bp62Bcl-2BaxEZH2p-STAT3STAT3VEGFR2
Genes (5): BCL2, MAP1LC3B, EZH2, STAT3, KDR
